Source: Rummagene, which extracts columns of genes from supplementary tables. Genes are given as human symbols even where the study used another organism, and not in the table's order.

Genes (8): C3 DLC1 EGFLAM NTM PTPRC SLC24A3 SLC39A8 THEMIS
Column: 42003_2024_6790_MOESM2_ESM.pdf-1-NTRK3_GUCY1A2

Genes (22): ABTB3 ALK CHRNA2 DPP10 GALNTL6 GDPD5 GRIK1 HTR4 INPP4B KCNC2 NDNF NMBR NPNT PVALB RELN ROBO2 SCTR SLC24A3 SLC26A4 SST SYNPR VIP
Column: 42003_2024_6790_MOESM2_ESM.pdf-3-ZFP804B

Genes (19): CDH22 CNDP1 COL25A1 CSF3R CUX2 ETNPPL FERMT1 FGD2 GRIK1 HTR2C IKZF1 NINJ2 NTNG2 PDGFD PRDM16 SLC14A1 SLC5A11 SST TESPA1
Column: 42003_2024_6790_MOESM2_ESM.pdf-5-Marker

Genes (8): CLDN5 EBF1 ESR1 HTR4 IL1RAPL2 RELN SEC16B SLC26A4
Column: 42003_2024_6790_MOESM2_ESM.pdf-6-CALB2

Genes (16): ADCYAP1 BCL11B BTNL9 CCL21 CD163 CIDEC CPA3 F13A1 HAS1 MFAP5 MYH11 NRXN1 PLIN1 SCARA5 SLC5A7 THEMIS
Column: 42003_2024_6790_MOESM2_ESM.pdf-7-Marker_Gene

Paper: PMC11393126
